Paper: PMC11103382
Gene lists read by software from the paper's tables and supplementary files (Rummagene). Names were converted to human gene symbols, whatever the organism studied; row order is not kept.

Column: mmc1.pdf-1-MCM10
Genes (13): BRIP1, CLSPN, MYO19, MYBL2, SHMT1, SLFN11, KNTC1, MLEC, UMPS, TARBP1, TFDP1, PARP1, POLQ

Column: mmc1.pdf-1-POLA2
Genes (13): CCNE2, POLA1, RRM2, TCF19, UHRF1, MCM3, MCM6, DHFR, GLS2, RAD54L, TEX2, MCM5, FAM120C

Column: mmc1.pdf-1-NCAPD3
Genes (13): NRM, ESCO2, DTL, DDX11, TARDBP, MCM2, ASF1B, ATAD5, HIP1, LIG1, POLE2, RAD51AP1, MCM4

Column: mmc1.pdf-1-CHAF1A
Genes (13): RAD51, DONSON, WDR76, FIRRM, CDK18, EXO1, CDH24, PPIF, GDA, RECQL4, CAMK2N2, ACACA, NDC1

Column: mmc1.pdf-1-MTR
Genes (13): RBL1, HIRIP3, KIF24, TARS2, AKAP1, DHX9, GPAA1, CDC7, HAT1, RTN4IP1, RFC5, ARID5B, PHLPP2

Column: mmc1.pdf-1-PA2G4
Genes (8): FTSJ3, CYB5B, RPA1, CCND3, SARDH, RFC2, TUBA1B, FMN1

Column: mmc1.pdf-2-SKIL
Genes (5): EIF4B, TPT1, RPS23, UAP1L1, KLHL24

Column: mmc1.pdf-2-INPP5K
Genes (5): TMEM242, RPS14, PHF1, EIF2A, RND3

Column: mmc1.pdf-2-KLF10
Genes (5): RPL27A, YPEL5, RIN2, PDK1, GBE1

Column: mmc1.pdf-2-CCNG2
Genes (5): TMEM71, UBXN1, SAT1, WIPI1, SCAPER
